Paper: PMC10611500
Gene lists read by software from the paper's tables and supplementary files (Rummagene). Names were converted to human gene symbols, whatever the organism studied; row order is not kept.

Column: fimmu-14-1253433.nxml--CTRPs
Caption: However, each CTRP displays varied alterations in the serum levels of atherosclerosis patients ( **Table 1**)  The correlation between CTRPs and atherosclerotic risk factorsCTRP1CTRP2CTRP3CTRP4CTRP5CTRP6CTRP7CTRP9CTRP12CTRP13CTRP15
Genes (10): C1QTNF12 C1QTNF9 C1QTNF2 C1QTNF7 ERFE C1QTNF1 C1QTNF3 C1QTNF4 C1QTNF6 C1QL3

Column: Table_1.docx-0-Supplement_Table_1_Roles_of_CTRP_family_associated_with_Atherosclerosis_in_multiple_ways_6
Caption: inflammatory response, glucose and lipid metabolism, endothelial functions and the proliferation of VSMCs ( **Supplementary Table 1**)  Click here for additional data file
Genes (10): C1QTNF9 C1QTNF12 C1QL1 C1QTNF6 ERFE C1QL3 C1QTNF3 C1QTNF1 C1QTNF7 C1QTNF2
